Paper: PMC12128310
Source: Rummagene, which extracts columns of genes from supplementary tables. Genes are given as human symbols even where the study used another organism, and not in the table's order.

Column: jiao-21-3-1690.nxml-Table_1-Gene
Genes (12): AIFM1, CEP135, DIAPH1, H1-4, MT-ND6, OPA1, OTOF, PLP1, SLC17A8, SLC52A2, TBC1D24, TUBB4A
